Source: Rummagene, which extracts columns of genes from supplementary tables. Genes are given as human symbols even where the study used another organism, and not in the table's order.

Genes (68): ANKRA2, ANXA4, AP1S1, APAF1, APLP1, ASCC3, BTG2, CAVIN2, CCND2, CDKN1A, CMBL, COLGALT1, COQ8A, CSTF3, CYFIP2, DNAJB6, FAS, FBXO22, FDXR, FEZ1, FURIN, GAL, GAL3ST4, GAMT, GDF15, GPX1, GTF2F2, HSPA4L, IDS, INKA2, KLHL2, KRT4, LCOR, MDM2, MIX23, NLK, NSMCE4A, PCNA, PIDD1, PTP4A1, PURB, RBP1, REEP2, RPS6KA1, RRM2B, RUFY3, SCARA3, SCARB2, SCD, SERINC3, SESN1, SHC1, SLC30A1, SPATA18, TAF7L, TIGAR, TMSB15B, TP53, TP53INP1, TRIM2, TRIM55, TRIML2, TRIOBP, UBE2L6, USP48, VAMP1, VMA12, ZMAT3
Column: pgen.1005053.s008.xlsx-Core_genes-Table_S1_Core_p53_targets_acDDR_RIS_and_pApo

Genes (777): AARS1, ABCD3, ABHD17A, ABHD17B, ABI2, ACBD5, ACSL3, ACTG1, ACTR2, ACTR3, ADAM10, ADAM9, ADAMTS4, ADD3, ADIPOR1, ADM2, AEBP2, AEN, AGO3, AGPAT2, AIDA, AK1, AK4, AKIP1, AKIRIN1, ALAD, ALDH2, ALDOA, AMD1, AMMECR1, AMZ2, ANAPC1, ANKRA2, ANKRD46, ANTXR1, ANXA11, ANXA4, ANXA5, AP1S1, AP1S2, AP2S1, AP3M1, AP3S1, APAF1, APBB1, APLP2, ARF4, ARFIP1, ARHGAP19, ARID3A, ARL14EP, ARL2BP, ARL6IP1, ARMC8, ARMCX3, ARPC1B, ARPC2, ASCC3, ASNS, ATAD2, ATG5, ATL3, ATP1B1, ATP5MK, ATP5PF, ATP6AP2, ATP6V1A, ATP6V1B2, AUH, AZIN1, B3GNT2, BAD, BAG3, BARX1, BAX, BBS2, BBS7, BCAP29, BCAT1, BCL10, BCL2L1, BCL2L13, BET1, BEX1, BLOC1S2, BLOC1S5, BLOC1S6, BMP2K, BNC1, BNC2, BNIP3L, BRMS1, BROX, BRWD1, BSG, BTBD1, BTBD10, BTF3L4, BTG2, BUB3, C19orf33, C1QTNF3, C1orf198, C1orf54, C3orf38, C5orf24, C6orf62, C8orf76, CALCOCO1, CALD1, CALM1, CAMK2D, CAP1, CAPN1, CAPN7, CAPRIN1, CAPZA2, CAV2, CBX4, CCDC106, CCM2, CCNC, CCND1, CCND2, CCNG1, CCNI, CCNYL1, CCT7, CD151, CD2AP, CD46, CD9, CDC34, CDC42, CDC42EP1, CDC42EP4, CDH11, CDK2, CDKN1A, CELF1, CEMIP2, CENPU, CEP120, CEPT1, CHCHD7, CHGA, CHMP5, CHMP6, CIAPIN1, CIMIP6, CITED2, CKAP2, CKAP5, CLCF1, CLEC11A, CLIC3, CLIC4, CLIP3, CLK3, CNN3, CNOT1, CNOT9, CNPY3, COBL, COL5A2, COQ8A, CRB3, CREB1, CREBZF, CRIP1, CRIP2, CRK, CRYZ, CSDE1, CSGALNACT2, CSNK1A1, CSNK1G3, CSNK2A1, CSTF3, CTBP1, CTBP2, CTDSPL2, CTNNA1, CTNNB1, CTTN, CUL2, CUL4B, CXCR4, CYFIP2, DAB2, DBN1, DBR1, DCAF12, DCAF6, DCPH1, DCUN1D1, DDB2, DDX3X, DECR1, DENND6A, DHFR2, DHRS1, DHX33, DHX40, DKK1, DKK3, DLD, DNAH3, DNAJB14, DNM1L, DPM2, DPYSL4, DUSP4, DUSP6, DYNLT3, DYRK2, E2F7, ECD, ECT2, EDA2R, EEF1A2, EEF1B2, EFEMP2, EFR3A, EHMT2, EI24, EIF2S3, EIF4H, ELOVL6, EMX1, ENC1, EPB41L1, EPB41L2, EPS8, ERGIC1, ERI2, ESD, ETFA, ETNK1, ETS1, EXOG, EXTL2, EZH2, F2R, FAM91A1, FAS, FBN2, FBXO11, FBXO22, FBXO28, FBXO3, FBXO32, FBXO8, FBXO9, FDFT1, FDXR, FGD6, FGF5, FHIP2A, FILIP1L, FKBP1A, FLNC, FNBP1L, FOXF2, FTL, FURIN, FYN, FZD2, FZD6, G3BP2, GABARAPL2, GABPA, GADD45A, GAMT, GATD1, GBE1, GBX2, GCLM, GDF15, GFM2, GFPT1, GIT2, GLRB, GLRX, GLS, GMCL1, GNA13, GNAI1, GNAQ, GNAS, GNG11, GNG12, GOLPH3, GP1BB, GPR137C, GRHL3, GRN, GRPEL2, GSPT2, GTF2F2, GULP1, H2BC12, HACD3, HAGHL, HBP1, HDIP1, HECTD2, HERPUD1, HIGD1A, HM13, HMGCS1, HNRNPA3, HNRNPH1, HNRNPK, HOXD1, HSD17B12, HSDL1, HSP90B1, HSPA14, HSPA4, HSPA4L, HSPB1, HTRA2, HYAL3, HYCC2, ID2, IDI1, IDS, IKBIP, ILF3, INPP5D, INPP5K, INSIG1, INSIG2, INTS6, IP6K2, IPPK, ITGA2, ITGB1, ITM2B, ITPRID2, JAZF1, KAT2B, KATNAL1, KCMF1, KCTD3, KCTD5, KDELR3, KIAA0232, KIF5B, KIFBP, KITLG, KLF10, KLHL2, KPNA6, KRT18, LAMP2, LAPTM4B, LARP6, LASP1, LAYN, LCOR, LGALS1, LHX6, LIMK2, LIN7C, LMAN1, LMNA, LPIN1, LRP10, LRRC40, LSM12, LTN1, LYPLA2, MACROH2A1, MAEA, MAP1B, MAP1LC3B, MAP2K4, MAP3K20, MAP3K7, MAP4K2, MAP4K3, MAP4K4, MAPK13, MAPK14, MAPK3, MAPRE2, MARCHF5, MASTL, MAT2B, MBNL1, MBOAT2, MCAT, MCCC2, MCFD2, MCM7, MDM2, ME1, MED16, METAP1, METRNL, METTL27, MFGE8, MFN1, MGAT2, MGST3, MLLT11, MMADHC, MORF4L2, MPP2, MRE11, MRGPRF, MRPL28, MRPS12, MRS2, MSANTD3, MSI2, MSMO1, MTCH1, MTM1, MTPN, MVP, MXRA7, MXRA8, MYBPHL, MYL12B, MYO6, MYOF, MZT1, NAA30, NABP1, NACC2, NAP1L1, NDFIP2, NDUFAF1, NDUFV3, NEDD1, NEDD4, NEDD4L, NEK3, NEK7, NFASC, NIPA2, NIPSNAP3A, NKIRAS2, NKX2-5, NPEPPS, NPTN, NRAS, NRP1, NTAN1, NUDT19, NUDT9, NUS1, OAT, OCLN, OGA, OGFRL1, OSTF1, OTUD6B, OXA1L, OXR1, PABPC1, PAIP2, PAPSS1, PAQR3, PDCD2, PDCD6IP, PDCL, PDLIM1, PDLIM5, PEA15, PEDS1-UBE2V1, PFN2, PGAM1, PGM2, PGRMC1, PHACTR2, PHAX, PHF20L1, PHLDA3, PHTF2, PIAS2, PICALM, PIDD1, PIGK, PIM3, PINK1, PKMYT1, PLAUR, PLEKHB2, PLEKHF2, PLIN3, PLOD2, PLS3, POLH, POLR2A, PPARG, PPFIBP1, PPHLN1, PPID, PPM1B, PPM1D, PPM1G, PPP1R18, PPP2CB, PPP2R1B, PPP2R5D, PPP4R2, PRDX2, PRDX3, PRDX5, PRKAB2, PRKACB, PRKAG2, PRKAR2A, PRNP, PSAP, PSMC1, PSPH, PSTPIP2, PTGER1, PTGR1, PTP4A1, PTPN1, PTTG1IP, PXMP4, QNG1, QSOX1, RAB13, RAB29, RAB3GAP1, RAB5B, RABAC1, RAC2, RALB, RAP1GAP, RASSF1, RB1, RBBP4, RBM24, RBM4, RBMS1, RBPMS2, RC3H2, RCHY1, REEP2, REEP3, RFC3, RGS10, RHBDD2, RHBDF1, RHOBTB3, RHOQ, RHOT1, RIOK3, RIPOR1, RNF11, RNF112, RNF128, RNF14, RNF6, RNPEP, ROCK1, RP2, RPE, RPL22, RPL32, RPL35A, RPP30, RPRD1A, RPS21, RPS27L, RPS6KA3, RPS6KB2, RRM2, RRM2B, RTN3, S100A13, S100PBP, SAMD14, SARS1, SASH1, SAT1, SCAMP1, SCAND1, SCARB2, SDCBP, SDHA, SEC23A, SEC24B, SELENOW, SERINC3, SERPINE1, SERTAD1, SESN1, SF3B1, SH3BGRL3, SH3KBP1, SH3RF1, SHC1, SIM2, SKP1, SKP2, SLC25A1, SLC25A24, SLC25A3, SLC27A2, SLC2A10, SLC2A3, SLC30A1, SLC35A3, SLC3A2, SLC9D1, SLK, SMIM14, SNAP23, SNX3, SOAT1, SP3, SPATA18, SPATS2, SPG21, SPHK1, SPRTN, SPTBN1, SQSTM1, SREK1IP1, SRPK2, SSB, SSH3, SSR3, STAM, STARD4, STAT1, STK24, STOM, STRAP, STT3B, STX12, STX2, STX3, STXBP3, TACC1, TAF7L, TAX1BP1, TBC1D19, TBC1D23, TCERG1, TCF12, TCP1, TCTN3, TDRP, TEAD3, TES, TFAP2A, TFCP2L1, TGM2, TIGAR, TIMP2, TINAGL1, TJP1, TJP2, TM7SF2, TM7SF3, TM9SF2, TMED10, TMED2, TMED4, TMEM120B, TMEM50A, TMEM59, TMEM69, TMOD3, TMTC3, TMX1, TNFRSF10B, TNIK, TNPO1, TOB1, TOP1, TP53, TP53INP1, TPM3, TPP2, TRADD, TRAPPC13, TRAPPC2, TRIM22, TRIM23, TRIM6, TRIOBP, TRIP6, TRMT11, TRMT1L, TRMT2B, TSC22D2, TSC22D4, TSNAX, TSPAN14, TSPAN5, TSPYL1, TSPYL2, TTC14, TTPAL, TUBA1A, TUBB6, TUBG1, TWF1, TXNRD1, UACA, UBA3, UBA5, UBAP2L, UBE2A, UBE2D2, UBE2F, UBE2G1, UBE2H, UBE2J1, UBE2K, UBE2L6, UBL3, UBR3, UEVLD, UGP2, ULK1, UNC45A, USP12, USP22, USP4, USP48, VAMP1, VAMP4, VAPA, VGLL3, VIRMA, VPS26A, VPS29, VPS41, WARS1, WBP2, WDR1, WDR33, WIPI1, WLS, WTAP, XPC, YME1L1, YOD1, YPEL2, YPEL5, YWHAH, YWHAZ, ZC3HAV1, ZCCHC12, ZCCHC7, ZDHHC13, ZDHHC9, ZFAND3, ZFAND5, ZFAND6, ZFP64, ZMAT3, ZMPSTE24, ZMYM3, ZMYM5, ZMYND11, ZNF185, ZNF277, ZNF326, ZNF337, ZNF664, ZSCAN18, ZWILCH, ZYX
Column: pgen.1005053.s012.xlsx-Sheet1-Table_S5_Rcade_derived_gene_list
Caption: which included both established and many previously unknown, ‘putative’ p53 targets (S3C Fig and **S5 Table**)  Rcade-derived genes in RIS and pApo conditions.Genes with Rcade B-value greater than the threshold-1.5 are included.(XLSX)  Click here for additional data file

Genes (778): AARS1, ABCD3, ABHD17A, ABHD17B, ABI2, ACBD5, ACSL3, ACTG1, ACTR2, ACTR3, ADAM10, ADAM9, ADAMTS4, ADD3, ADIPOR1, ADM2, AEBP2, AEN, AGO3, AGPAT2, AIDA, AK1, AK4, AKIP1, AKIRIN1, ALAD, ALDH2, ALDOA, AMD1, AMMECR1, AMZ2, ANAPC1, ANKRA2, ANKRD46, ANTXR1, ANXA11, ANXA4, ANXA5, AP1S1, AP1S2, AP2S1, AP3M1, AP3S1, APAF1, APBB1, APLP2, ARF4, ARFIP1, ARHGAP19, ARID3A, ARL14EP, ARL2BP, ARL6IP1, ARMC8, ARMCX3, ARPC1B, ARPC2, ASCC3, ASNS, ATAD2, ATG5, ATL3, ATP1B1, ATP5MK, ATP5PF, ATP6AP2, ATP6V1A, ATP6V1B2, AUH, AZIN1, B3GNT2, BAD, BAG3, BARX1, BAX, BBS2, BBS7, BCAP29, BCAT1, BCL10, BCL2L1, BCL2L13, BET1, BEX1, BLOC1S2, BLOC1S5, BLOC1S6, BMP2K, BNC1, BNC2, BNIP3L, BRMS1, BROX, BRWD1, BSG, BTBD1, BTBD10, BTF3L4, BTG2, BUB3, C19orf33, C1QTNF3, C1orf198, C1orf54, C3orf38, C5orf24, C6orf62, C8orf76, CALCOCO1, CALD1, CALM1, CAMK2D, CAP1, CAPN1, CAPN7, CAPRIN1, CAPZA2, CAV2, CBX4, CCDC106, CCM2, CCNC, CCND1, CCND2, CCNG1, CCNI, CCNYL1, CCT7, CD151, CD2AP, CD46, CD9, CDC34, CDC42, CDC42EP1, CDC42EP4, CDH11, CDK2, CDKN1A, CELF1, CEMIP2, CENPU, CEP120, CEPT1, CHCHD7, CHGA, CHMP5, CHMP6, CIAPIN1, CIMIP6, CITED2, CKAP2, CKAP5, CLCF1, CLEC11A, CLIC3, CLIC4, CLIP3, CLK3, CNN3, CNOT1, CNOT9, CNPY3, COBL, COL5A2, COQ8A, CRB3, CREB1, CREBZF, CRIP1, CRIP2, CRK, CRYZ, CSDE1, CSGALNACT2, CSNK1A1, CSNK1G3, CSNK2A1, CSTF3, CTBP1, CTBP2, CTDSPL2, CTNNA1, CTNNB1, CTTN, CUL2, CUL4B, CXCR4, CYFIP2, DAB2, DBN1, DBR1, DCAF12, DCAF6, DCPH1, DCUN1D1, DDB2, DDX3X, DECR1, DENND6A, DHFR2, DHRS1, DHX33, DHX40, DKK1, DKK3, DLD, DNAH3, DNAJB14, DNM1L, DPM2, DPYSL4, DUSP4, DUSP6, DYNLT3, DYRK2, E2F7, ECD, ECT2, EDA2R, EEF1A2, EEF1B2, EFEMP2, EFR3A, EHMT2, EI24, EIF2S3, EIF4H, ELOVL6, EMX1, ENC1, EPB41L1, EPB41L2, EPS8, ERGIC1, ERI2, ESD, ETFA, ETNK1, ETS1, EXOG, EXTL2, EZH2, F2R, FAM91A1, FAS, FBN2, FBXO11, FBXO22, FBXO28, FBXO3, FBXO32, FBXO8, FBXO9, FDFT1, FDXR, FGD6, FGF5, FHIP2A, FILIP1L, FKBP1A, FLNC, FNBP1L, FOXF2, FTL, FURIN, FYN, FZD2, FZD6, G3BP2, GABARAPL2, GABPA, GADD45A, GAMT, GATD1, GBE1, GBX2, GCLM, GDF15, GFM2, GFPT1, GIT2, GLRB, GLRX, GLS, GMCL1, GNA13, GNAI1, GNAQ, GNAS, GNG11, GNG12, GOLPH3, GP1BB, GPR137C, GRHL3, GRN, GRPEL2, GSPT2, GTF2F2, GTF2I, GULP1, H2BC12, HACD3, HAGHL, HBP1, HDIP1, HECTD2, HERPUD1, HIGD1A, HM13, HMGCS1, HNRNPA3, HNRNPH1, HNRNPK, HOXD1, HSD17B12, HSDL1, HSP90B1, HSPA14, HSPA4, HSPA4L, HSPB1, HTRA2, HYAL3, HYCC2, ID2, IDI1, IDS, IKBIP, ILF3, INPP5D, INPP5K, INSIG1, INSIG2, INTS6, IP6K2, IPPK, ITGA2, ITGB1, ITM2B, ITPRID2, JAZF1, KAT2B, KATNAL1, KCMF1, KCTD3, KCTD5, KDELR3, KIAA0232, KIF5B, KIFBP, KITLG, KLF10, KLHL2, KPNA6, KRT18, LAMP2, LAPTM4B, LARP6, LASP1, LAYN, LCOR, LGALS1, LHX6, LIMK2, LIN7C, LMAN1, LMNA, LPIN1, LRP10, LRRC40, LSM12, LTN1, LYPLA2, MACROH2A1, MAEA, MAP1B, MAP1LC3B, MAP2K4, MAP3K7, MAP4K2, MAP4K3, MAP4K4, MAPK13, MAPK14, MAPK3, MAPRE2, MARCHF5, MARCKS, MASTL, MAT2B, MBNL1, MBOAT2, MCAT, MCCC2, MCFD2, MCM7, MDM2, ME1, MED16, METAP1, METRNL, METTL27, MFGE8, MFN1, MGAT2, MGST3, MLLT11, MMADHC, MORF4L2, MPP2, MRE11, MRGPRF, MRPL28, MRPS12, MRS2, MSANTD3, MSI2, MSMO1, MTCH1, MTM1, MTPN, MVP, MXRA7, MXRA8, MYBPHL, MYL12B, MYO6, MYOF, MZT1, NAA30, NABP1, NACC2, NAP1L1, NDFIP2, NDUFAF1, NDUFV3, NEDD1, NEDD4, NEDD4L, NEK3, NEK7, NFASC, NIPA2, NIPSNAP3A, NKIRAS2, NKX2-5, NPEPPS, NPTN, NRAS, NRP1, NTAN1, NUDT19, NUDT9, NUS1, OAT, OCLN, OGA, OGFRL1, OSTF1, OTUD6B, OXA1L, OXR1, PABPC1, PAIP2, PAPSS1, PAQR3, PDCD2, PDCD6IP, PDCL, PDLIM1, PDLIM5, PEA15, PEDS1-UBE2V1, PFN2, PGAM1, PGM2, PGRMC1, PHACTR2, PHAX, PHF20L1, PHLDA3, PHTF2, PIAS2, PICALM, PIDD1, PIGK, PIM3, PINK1, PKMYT1, PLAUR, PLEKHB2, PLEKHF2, PLIN3, PLOD2, PLS3, POLH, POLR2A, PPARG, PPFIBP1, PPHLN1, PPID, PPM1B, PPM1D, PPM1G, PPP1R18, PPP2CB, PPP2R1B, PPP2R5D, PPP4R2, PPT2, PRDX2, PRDX3, PRDX5, PRKAB2, PRKACB, PRKAG2, PRKAR2A, PRNP, PSAP, PSMC1, PSPH, PSTPIP2, PTGER1, PTGR1, PTP4A1, PTPN1, PTTG1IP, PXMP4, QNG1, QSOX1, RAB13, RAB29, RAB3GAP1, RAB5B, RABAC1, RAC2, RALB, RAP1GAP, RASSF1, RB1, RBBP4, RBM24, RBM4, RBMS1, RBPMS2, RC3H2, RCHY1, REEP2, REEP3, RFC3, RGS10, RHBDD2, RHBDF1, RHOBTB3, RHOQ, RHOT1, RIOK3, RIPOR1, RNF11, RNF112, RNF128, RNF14, RNF6, RNPEP, ROCK1, RP2, RPE, RPL22, RPL32, RPL35A, RPP30, RPRD1A, RPS21, RPS27L, RPS6KA3, RPS6KB2, RRM2, RRM2B, RTN3, S100A13, S100PBP, SAMD14, SASH1, SAT1, SCAMP1, SCAND1, SCARB2, SDCBP, SDHA, SEC23A, SEC24B, SELENOW, SERINC3, SERPINE1, SERTAD1, SESN1, SF3B1, SH3BGRL3, SH3KBP1, SH3RF1, SHC1, SIM2, SKP1, SKP2, SLC25A1, SLC25A24, SLC25A3, SLC27A2, SLC2A10, SLC2A3, SLC30A1, SLC35A3, SLC3A2, SLC9D1, SLK, SMIM14, SNAP23, SNX3, SOAT1, SP3, SPATA18, SPATS2, SPG21, SPHK1, SPRTN, SPTBN1, SQSTM1, SREK1IP1, SRPK2, SSB, SSH3, SSR3, STAM, STARD4, STAT1, STK24, STOM, STRAP, STT3B, STX12, STX2, STX3, STXBP3, TACC1, TAF7L, TAX1BP1, TBC1D19, TBC1D23, TCERG1, TCF12, TCP1, TCTN3, TDRP, TEAD3, TES, TFAP2A, TFCP2L1, TGM2, TIGAR, TIMP2, TINAGL1, TJP1, TJP2, TM7SF2, TM7SF3, TM9SF2, TMED10, TMED2, TMED4, TMEM120B, TMEM50A, TMEM59, TMEM69, TMOD3, TMTC3, TMX1, TNFRSF10B, TNIK, TNPO1, TOB1, TOP1, TP53, TP53INP1, TPM3, TPP2, TRADD, TRAPPC13, TRAPPC2, TRIM22, TRIM23, TRIM6, TRIOBP, TRIP6, TRMT11, TRMT1L, TRMT2B, TSC22D2, TSC22D4, TSNAX, TSPAN14, TSPAN5, TSPYL1, TSPYL2, TTC14, TTPAL, TUBA1A, TUBB6, TUBG1, TWF1, TXNRD1, UACA, UBA3, UBA5, UBAP2L, UBE2A, UBE2D2, UBE2F, UBE2G1, UBE2H, UBE2J1, UBE2K, UBE2L6, UBL3, UBR3, UEVLD, UGP2, ULK1, UNC45A, USP12, USP22, USP4, USP48, VAMP1, VAMP4, VAPA, VGLL3, VIRMA, VPS26A, VPS29, VPS41, WARS1, WBP2, WDR1, WDR33, WIPI1, WLS, WTAP, XPC, YME1L1, YOD1, YPEL2, YPEL5, YWHAH, YWHAZ, ZC3HAV1, ZCCHC12, ZCCHC7, ZDHHC13, ZDHHC9, ZFAND3, ZFAND5, ZFAND6, ZFP64, ZMAT3, ZMPSTE24, ZMYM3, ZMYM5, ZMYND11, ZNF185, ZNF277, ZNF326, ZNF337, ZNF664, ZSCAN18, ZWILCH, ZYX
Column: pgen.1005053.s012.xlsx-Sheet1-Unnamed_1

Genes (669): AAR2, ABCB6, ABCC5, ACOX3, ACP2, ACYP1, ADO, ADPGK, AFF3, AGO1, AGPAT5, AIMP2, AK2, AKAP19, ALG13, ALKBH3, ALMS1, ANAPC2, ANTKMT, ANTXR1, APBA3, APEH, APEX1, APOC1, APRT, AQP11, ARAF, ARHGDIA, ARL2, ARMC5, ARMH3, ASB6, ASMTL, ASPHD1, ASRGL1, ATAD3A, ATG101, ATG9A, ATP5F1D, ATP5MC1, ATXN7L2, AUP1, AVPI1, B3GALT6, B3GAT3, B4GAT1, BCDIN3D, BCL2L2, BCL3, BMS1, BOD1, BPHL, BRD9, BRICD5, BUD23, C15orf61, C1orf53, C6orf120, CACHD1, CAD, CALR, CAPN15, CARHSP1, CARM1, CASP7, CCDC12, CCDC97, CCNY, CD44, CD59, CDC26, CDC42BPB, CDC45, CDCA4, CDCA7L, CDK10, CDK4, CELSR3, CEP164, CHCHD4, CHCHD6, CHD1L, CHPF, CHST10, CHST7, CHSY1, CHTOP, CIAO2B, CKB, CLN6, CLPP, CNPPD1, COA6, COG2, COL6A1, COL6A2, COL6A3, COL7A1, COLGALT1, COMMD2, COQ2, CPED1, CPSF4, CPXM1, CREB3L2, CRELD2, CSNK2A2, CTBP2, CTDNEP1, CTDSP1, CUTC, CXXC1, CYB5D1, CYB5R2, CYCS, CYREN, CZIB, DCAF8, DCLRE1C, DDHD2, DDRGK1, DDX28, DDX39B, DDX42, DEAF1, DERL2, DHPS, DHRS13, DHRS4, DHX9, DKC1, DLK2, DMKN, DNAJB12, DNPEP, DNPH1, DOHH, DPAGT1, DPYSL3, DTX3, DUS2, DUSP28, DYNLT2B, E2F5, ECE2, ECSIT, EEF2KMT, EIF2B5, EIF2D, EIF3D, EIF3K, EIF4G1, ELMO3, ELP3, ELP5, EMC6, EMC9, EMD, EMG1, EML3, ENO2, ENOPH1, ERBB3, ERCC1, ERLIN2, ETS2, EWSR1, EXOSC3, EXOSC8, EYA3, FADS1, FAF1, FAIM, FAM163A, FAM216A, FASN, FASTK, FASTKD4, FBL, FBLN1, FBXL15, FEM1A, FEZ1, FIBP, FKRP, FOXN2, FST, FTSJ1, FXYD5, FZD4, FZD9, G2E3, GABBR2, GAL, GAR1, GCDH, GDE1, GIT1, GLIPR2, GMDS, GMPPB, GNE, GNG4, GNL3, GON7, GPATCH4, GPM6B, GPS1, GPS2, GPX7, GRHPR, GSDMD, GSTM5, GUSB, GYPC, H3-3B, HACL1, HADH, HDAC3, HDDC2, HDHD5, HEATR3, HES4, HEXD, HIKESHI, HINT2, HLA-C, HNRNPA1, HNRNPAB, HNRNPH2, HNRNPU, HOPX, HOXA5, HPDL, HS3ST3A1, HSPA5, HSPE1, HTRA1, ICA1L, ICMT, IFI35, IFIH1, IFNAR2, IGFBP5, IGFBP7, IL15RA, IL17D, IL6, ILF3, ILKAP, IMP4, ING3, INO80D, INTS10, INTS11, INTS15, IPO13, IPO4, IRAK3, IRF3, IRF9, ITFG2, ITPA, JMJD8, KAT14, KAT8, KATNIP, KIAA0319L, KIF1B, KIF1C, KPNA5, KPTN, KRTCAP2, L3HYPDH, LARGE1, LAS1L, LBHD1, LCMT1, LGALS3BP, LMF2, LONP1, LPCAT3, LRFN4, LRIG1, LRRK1, LSM6, LTAP1, LYRM4, LYSMD2, MACROD1, MAGOH, MAN2C1, MANF, MAP3K20, MAP4K5, MBD3, MCEE, MCRS1, MDP1, MED22, MED24, MED30, MESP1, METTL1, METTL21A, METTL25B, MGAT1, MID1IP1, MIPEP, MIS12, MLKL, MLST8, MMP24OS, MOSMO, MPND, MRPL11, MRPL16, MRPL17, MRPL21, MRPL27, MRPL40, MRPL48, MRPL58, MRPL9, MRPS34, MRPS5, MSC, MTA1, MTHFD1L, MTOR, MTR, MTURN, MTX1, MVB12A, MYBBP1A, MYG1, MYL5, MYL9, NAA15, NAA20, NAA60, NABP2, NADSYN1, NCBP3, NCOA5, NCR3LG1, NDUFA10, NDUFAF2, NDUFAF4, NDUFAF6, NFKB2, NFKBIZ, NME1-NME2, NOC2L, NOP14, NOP16, NOP2, NOP53, NPNT, NPPB, NPTX1, NRIP1, NSFL1C, NSMAF, NSMCE4A, NSUN4, NT5C, NT5DC2, NTHL1, NUDT16, NUDT5, NUP188, NUP205, NUP214, NUP88, NXT1, OCEL1, OSGEP, P3H3, P3H4, P4HA1, PACSIN3, PAF1, PAM16, PANK2, PCED1A, PCGF1, PDCD10, PDCD2L, PDCD5, PDE5A, PDE6B, PELP1, PEMT, PEPD, PER2, PEX11A, PEX7, PGAP4, PGM1, PHB1, PHETA2, PHF10, PHF14, PHF19, PIGO, PIM3, PKP4, PLAU, PNO1, POGK, POGLUT1, POLG, POLR1H, POLR2I, POLR2L, POLR3C, POLR3F, POLR3K, POMT2, POP5, POPDC1, PPP1R12C, PPP1R14B, PPP1R35, PPRC1, PRKRA, PRMT1, PRPF19, PRPF31, PRR22, PRR3, PRRX1, PRSS23, PSEN2, PSMB10, PSMB8, PSMC5, PSME1, PTMS, PTPN11, PTRH1, PVR, PYGL, PYGO2, QTRT1, RABL6, RAD23A, RALY, RANGRF, RBBP9, RBP1, RCC1, RCE1, REXO4, RGS17, RIDA, RNASET2, RNF130, RNF150, RNPEPL1, RNPS1, RP9, RPAP1, RPL14, RPL34, RPL36, RPLP2, RPS12, RPS27, RPUSD2, RPUSD4, RRP12, RRP8, RRP9, RRS1, RSU1, RTL6, RUSF1, RYK, SAP130, SARNP, SARS2, SCAMP2, SCAP, SCD, SCMH1, SCYL1, SDAD1, SDC4, SDF2L1, SEC11C, SEC62, SERPINE2, SERTAD4, SETD1A, SF3A2, SF3B3, SFPQ, SFSWAP, SFT2D3, SFXN2, SGF29, SH3GLB2, SHPRH, SIGMAR1, SIK2, SLAIN1, SLC22A17, SLC25A17, SLC25A37, SLC25A6, SLC35D3, SLC36A1, SLC36A4, SLC5A6, SLC7A2, SMAD3, SMIM12, SMIM19, SMO, SNAP47, SNRPG, SNX5, SPATA2, SPIRE2, SPNS1, SPOUT1, SRD5A3, SREBF1, SRM, SRPRA, SRRM2, SRSF6, ST3GAL2, ST3GAL3, ST6GALNAC6, STEAP3, STK3, STXBP1, SUPT6H, SWI5, TAB1, TAF6, TAF6L, TAGLN, TAOK1, TARBP1, TBC1D22A, TBC1D9B, TBX2, TCEA2, TCF3, TDP1, TENT5A, TESK2, TFRC, TGFB1I1, TGFBI, THEM6, TIMCC, TIMM10, TIMM9, TLCD1, TLCD3A, TM4SF1, TMBIM4, TMED3, TMEM11, TMEM115, TMEM138, TMEM147, TMEM151A, TMEM181, TMEM258, TMEM39B, TMEM41A, TMEM43, TMEM44, TMEM51, TMEM62, TMEM80, TMTC1, TNFRSF11B, TNIP2, TNPO3, TOR3A, TPRA1, TRAK2, TRAP1, TRIM13, TRIR, TRMT61A, TRMT61B, TSEN2, TSHZ3, TSN, TSR3, TSSC4, TTC19, TTC23, TTC27, TTLL4, TUBGCP6, TUSC3, TWNK, TXNRD2, TYRO3, TYW2, UBALD1, UBE2G2, UBE2S, UBE2Z, UBE3B, UBIAD1, UBP1, UBQLN1, UCK2, UCN2, UFSP1, UQCC4, USF2, UTP6, UXT, VAC14, VARS1, VEGFB, VPS28, VPS36, VRK3, WAC, WDR18, WDR20, WDR4, WDR55, WDR74, WHR1, WRAP53, WWC3, WWOX, XAB2, XPO4, XPO5, XPO6, XXYLT1, XYLB, XYLT2, YIF1A, YY1AP1, ZBTB2, ZC3H12A, ZC3H3, ZDHHC16, ZFP30, ZFP37, ZFP91, ZMYM6, ZNF280D, ZNF444, ZNF485, ZNF511, ZNF586, ZNF589, ZNF593, ZNF653, ZNF691, ZNF787, ZSWIM1, ZSWIM5
Column: pgen.1005053.s012.xlsx-Sheet1-Unnamed_3

Genes (669): AAR2, ABCB6, ABCC5, ACOX3, ACP2, ACYP1, ADO, ADPGK, AFF3, AGO1, AGPAT5, AIMP2, AK2, AKAP19, ALG13, ALKBH3, ALMS1, ANAPC2, ANTKMT, ANTXR1, APBA3, APEH, APEX1, APOC1, APRT, AQP11, ARAF, ARHGDIA, ARL2, ARMC5, ARMH3, ASB6, ASMTL, ASPHD1, ASRGL1, ATAD3A, ATG101, ATG9A, ATP5F1D, ATP5MC1, ATXN7L2, AUP1, AVPI1, B3GALT6, B3GAT3, BCDIN3D, BCL2L2, BCL3, BMS1, BOD1, BPHL, BRD9, BRICD5, BUD23, C15orf61, C1orf53, C6orf120, CACHD1, CAD, CALR, CAPN15, CARHSP1, CARM1, CASP7, CCDC12, CCDC97, CCNY, CD44, CD59, CDC26, CDC42BPB, CDC45, CDCA4, CDCA7L, CDK10, CDK4, CELSR3, CEP164, CHCHD4, CHCHD6, CHD1L, CHPF, CHST10, CHST7, CHSY1, CHTOP, CIAO2B, CKB, CLN6, CLPP, CNPPD1, COA6, COG2, COL6A1, COL6A2, COL6A3, COL7A1, COLGALT1, COMMD2, COQ2, CPED1, CPSF4, CPXM1, CREB3L2, CRELD2, CSNK2A2, CTBP2, CTDNEP1, CTDSP1, CUTC, CXXC1, CYB5D1, CYB5R2, CYCS, CYREN, CZIB, DCAF8, DCLRE1C, DCP1A, DDHD2, DDRGK1, DDX28, DDX39B, DDX42, DEAF1, DERL2, DHPS, DHRS13, DHRS4, DHX9, DKC1, DLK2, DMKN, DNAJB12, DNPEP, DNPH1, DOHH, DPAGT1, DPYSL3, DTX3, DUS2, DUSP28, DYNLT2B, E2F5, ECE2, ECSIT, EEF2KMT, EIF2B5, EIF2D, EIF3D, EIF3K, EIF4G1, ELMO3, ELP3, ELP5, EMC6, EMC9, EMD, EMG1, EML3, ENO2, ENOPH1, ERBB3, ERCC1, ERLIN2, ETS2, EWSR1, EXOSC3, EXOSC8, EYA3, FADS1, FAF1, FAIM, FAM163A, FAM216A, FASN, FASTK, FASTKD4, FBL, FBLN1, FBXL15, FEM1A, FEZ1, FIBP, FKRP, FOXN2, FST, FTSJ1, FXYD5, FZD4, FZD9, G2E3, GABBR2, GAL, GAR1, GCDH, GDE1, GIT1, GLIPR2, GMDS, GMPPB, GNE, GNG4, GNL3, GON7, GPATCH4, GPM6B, GPS1, GPS2, GPX7, GRHPR, GSDMD, GSTM5, GUSB, GYPC, H3-3B, HACL1, HADH, HDAC3, HDDC2, HDHD5, HEATR3, HES4, HEXD, HIKESHI, HINT2, HLA-C, HNRNPA1, HNRNPAB, HNRNPH2, HNRNPU, HOPX, HOXA5, HPDL, HS3ST3A1, HSPA5, HSPE1, HTRA1, ICA1L, ICMT, IFI35, IFIH1, IFNAR2, IGFBP5, IGFBP7, IL15RA, IL17D, IL6, ILF3, ILKAP, IMP4, ING3, INO80D, INTS10, INTS11, INTS15, IPO13, IPO4, IRAK3, IRF3, IRF9, ITFG2, ITPA, JMJD8, KAT8, KATNIP, KIAA0319L, KIF1B, KIF1C, KIFC1, KPNA5, KPTN, KRTCAP2, L3HYPDH, LARGE1, LAS1L, LCMT1, LGALS3BP, LMF2, LONP1, LPCAT3, LRFN4, LRIG1, LRRK1, LSM6, LTAP1, LYRM4, LYSMD2, MACROD1, MAGOH, MAN2C1, MANF, MAP4K5, MBD3, MCEE, MCRS1, MDP1, MED22, MED24, MED30, MESP1, METTL1, METTL21A, METTL25B, MGAT1, MID1IP1, MIPEP, MIS12, MLKL, MLST8, MOSMO, MPND, MRPL11, MRPL16, MRPL17, MRPL21, MRPL27, MRPL40, MRPL48, MRPL58, MRPL9, MRPS34, MRPS5, MSC, MTA1, MTHFD1L, MTOR, MTR, MTURN, MTX1, MVB12A, MYBBP1A, MYG1, MYL5, MYL9, NAA15, NAA20, NAA60, NABP2, NADSYN1, NCBP3, NCOA5, NDUFA10, NDUFAF2, NDUFAF4, NDUFAF6, NFKB2, NFKBIZ, NME2, NOC2L, NOL12, NOP14, NOP16, NOP2, NOP53, NPNT, NPPB, NPTX1, NRIP1, NSFL1C, NSMAF, NSMCE4A, NSUN4, NT5C, NT5DC2, NTHL1, NUDT16, NUDT5, NUP188, NUP205, NUP214, NUP88, NXT1, OCEL1, OSGEP, P3H3, P3H4, P4HA1, PACSIN3, PAF1, PAM16, PANK2, PCED1A, PCGF1, PDCD10, PDCD2L, PDCD5, PDE5A, PDE6B, PELP1, PEMT, PEPD, PER2, PEX11A, PEX7, PGAP4, PGM1, PHB1, PHETA2, PHF10, PHF14, PHF19, PIGO, PIM3, PKP4, PLAU, PNO1, POGK, POGLUT1, POLG, POLR1H, POLR2I, POLR2L, POLR3C, POLR3F, POLR3K, POMT2, POP5, POPDC1, PPP1R12C, PPP1R14B, PPP1R35, PPRC1, PRKRA, PRMT1, PRPF19, PRPF31, PRR22, PRR3, PRRX1, PRSS23, PSEN2, PSMB10, PSMB8, PSMC5, PSME1, PTMS, PTPN11, PTRH1, PVR, PYGL, PYGO2, QTRT1, RABL6, RAD23A, RALY, RANGRF, RBBP9, RBM15B, RBP1, RCC1, RCC1L, RCE1, REXO4, RGS17, RIDA, RNASET2, RNF130, RNF150, RNPEPL1, RNPS1, RP9, RPAP1, RPL14, RPL34, RPL36, RPLP2, RPS12, RPS27, RPUSD2, RPUSD4, RRP12, RRP8, RRP9, RRS1, RSU1, RTL6, RUSF1, RYK, SAP130, SARNP, SARS2, SCAMP2, SCAP, SCD, SCMH1, SCYL1, SDAD1, SDC4, SDF2L1, SEC11C, SEC62, SERPINE2, SERTAD4, SETD1A, SF3A2, SF3B3, SFPQ, SFSWAP, SFT2D3, SFXN2, SGF29, SH3GLB2, SHPRH, SIGMAR1, SIK2, SLAIN1, SLC22A17, SLC25A17, SLC25A37, SLC25A6, SLC35D3, SLC36A1, SLC36A4, SLC5A6, SLC7A2, SMAD3, SMIM12, SMIM19, SMO, SNAP47, SNRPG, SNX5, SPATA2, SPIRE2, SPNS1, SPOUT1, SRD5A3, SREBF1, SRM, SRPRA, SRRM2, SRSF6, ST3GAL2, ST3GAL3, ST6GALNAC6, STEAP3, STK3, STXBP1, SUPT6H, SWI5, TAB1, TAF6, TAF6L, TAGLN, TAOK1, TARBP1, TBC1D22A, TBC1D9B, TBX2, TCEA2, TCF3, TDP1, TENT5A, TESK2, TFRC, TGFB1I1, TGFBI, THEM6, TIMCC, TIMM10, TIMM9, TLCD1, TLCD3A, TM4SF1, TMBIM4, TMED3, TMEM11, TMEM115, TMEM138, TMEM147, TMEM151A, TMEM181, TMEM258, TMEM39B, TMEM41A, TMEM43, TMEM44, TMEM51, TMEM62, TMEM80, TMTC1, TNFRSF11B, TNIP2, TNPO3, TOR3A, TPRA1, TRAK2, TRAP1, TRIM13, TRIR, TRMT61A, TRMT61B, TSEN2, TSHZ3, TSN, TSR3, TSSC4, TTC19, TTC23, TTC27, TTLL4, TUBGCP5, TUBGCP6, TUSC3, TXNRD2, TYRO3, TYW2, UBALD1, UBE2G2, UBE2S, UBE2Z, UBE3B, UBIAD1, UBP1, UBQLN1, UCK2, UCN2, UFSP1, UQCC4, USF2, UTP6, UXT, VAC14, VARS1, VEGFB, VPS28, VPS36, VRK3, WAC, WDR18, WDR20, WDR4, WDR55, WDR74, WHR1, WRAP53, WWC3, WWOX, XAB2, XPO4, XPO5, XPO6, XXYLT1, XYLB, XYLT2, YIF1A, YY1AP1, ZBTB2, ZC3H12A, ZC3H3, ZDHHC16, ZFP30, ZFP37, ZFP91, ZMYM6, ZNF2, ZNF280D, ZNF444, ZNF485, ZNF511, ZNF586, ZNF589, ZNF593, ZNF653, ZNF691, ZNF787, ZSWIM1, ZSWIM5
Column: pgen.1005053.s012.xlsx-Sheet1-Unnamed_4

Paper: PMC4366240 (part 2 of 3)
